Paper: PMC4515125 (part 1 of 5)
Source: Rummagene, which extracts columns of genes from supplementary tables. Genes are given as human symbols even where the study used another organism, and not in the table's order.

Column: embr0016-0863-sd3.xlsx-ST2C-Supplementary_Table_2C_HPO_analysis_of_gene_clusters_from_RNA-seq
Caption: the expression dynamics of these genes using K-means clustering (Supplementary Fig S2B; Supplementary Table **S2A**)
Genes (5): C5, C6, C3, C4A, C2

Column: embr0016-0863-sd3.xlsx-ST2D-Supplementary_Table_2D_p63BS_association_to_nearest_gene_identified_in_RNA-seq
Caption: the expression dynamics of these genes using K-means clustering (Supplementary Fig S2B; Supplementary Table **S2A**)
Genes (2191): DDX47, RNF222, CHRNB1, OVOL1, EXT2, GALNT1, C3orf52, CLCA2, GPC1, NEK7, ATP1A1, PARP1, UBE2V2, TBC1D22B, ANLN, SMURF1, FOSL2, ARSI, MRPS15, GPBP1, MDFIC, SLC35F2, WNT10A, TNFRSF12A, CLK3, ETF1, VAV3, PTK7, SMIM14, KRT80, ACAP2, SDR9C7, CTR9, SCNN1B, EPB41L4B, FST, UBE2W, DLGAP5, STK10, ATP6V1D, GOT1, KLF3, SMAD5, PTPN14, HIVEP2, ZNF207, ATF6, DGAT2, TM4SF1, PPIB, TRIM22, PPIL1, PCDH1, TMEM79, XYLT2, SRPRB, SMAD7, HLA-B, SPOPL, PTPN13, SNX16, INSIG1, TRIM33, FOSL1, MAP2K2, ZBTB43, FABP5, NAB1, TEAD3, UPP1, UQCRC1, VMA22, MIER1, CLIP4, RAB3D, KLF4, YTHDF3, YTHDC1, CCDC51, JPT1, ZNF143, LNX1, RBM17, RIN1, ADISSP, STK26, PPIH, ARHGAP27, RGS20, EPHB4, SEC24A, EIF2D, KDM5C, C11orf58, P4HA2, FER, MED13, NSMCE1, MET, SLC10A6, IGFL2, NABP1, SAV1, EIF2AK3, FLG2, TMX1, C11orf91, WRNIP1, SERPINB2, AJUBA, SLC39A10, KCTD3, METRNL, TP63, TMSB4X, LURAP1L, ZNF518B, S100A11, NMU, CDS1, AMOTL2, NFU1, KRCC1, MCEE, A2ML1, HMGB1, PPP6C, ACSF2, RGS2, TOP2B, ZC3H15, DNAJB6, RAD50, LDB1, UBE4B, KLHL21, LYPD6B, TERF2IP, CASP1, SND1, HRH1, HMGA2, NDEL1, HSPA1A, PLEC, PCBD1, RBL2, CES2, SF3A3, STEAP4, COMTD1, SMTN, PNPO, CLN8, ELL, UBL3, PITPNB, ADAMTS1, SYNE1, OXSR1, SMU1, KIF22, H1-10, COL4A5, PFDN2, SPPL2A, IL1RN, ATF7IP, ABCA12, GALNT11, MSN, PTS, XRCC6, ESYT3, EDEM1, MIPEP, SPINK5, UBE2K, SHC1, EFNA3, TAX1BP3, GAN, CSRNP1, S100A8, RPP30, PPIC, HSPA1B, RNF20, MRPL57, LCE1B, CUL1, TYSND1, CKAP5, ANKRD22, DOCK9, SPINT1, LRP11, APCDD1, MAP3K9, TSPYL2, WDR54, BAG1, MAP7D1, SH2D5, CD55, VPS26C, PLSCR1, RHOD, DNAJC5, MYNN, PARD6B, BMAL2, MAP3K8, BAMBI, MME, CPOX, RPL39L, ARRDC4, AHCY, MCL1, ARAP2, ACLY, COX5B, USP2, TRAF7, NAE1, HEPHL1, KBTBD8, ID2, DDA1, TCERG1, LYRM4, ETS2, ALDH2, SEC31A, SAMD8, RAP2A, CRKL, DEDD2, HTRA1, S100A6, OSBPL1A, ZNF436, NUCKS1, CRY1, LAMTOR4, OSTM1, MACC1, TMEM45B, ANAPC16, PTTG1, SSR3, DEGS1, ARPC5, ATP12A, ARHGAP10, LZTS2, PLIN2, HCCS, ARHGAP23, MMP28, PDLIM4, EPAS1, CD9, HERC4, GSS, CTSC, MAFF, PPP4R2, FAT2, FAM53C, PGM2, DLG5, SUSD6, CCNG1, SDC1, CAPG, AP3B1, PARL, KDM1B, CD58, MAP3K20, TMPRSS11F, SMYD2, EIF4H, SULF2, MIB1, PHLDB3, RPS27L, MFAP5, PSMC4, NUDCD1, CMIP, CLTC, ZNF121, MAPRE1, TWF2, KIAA1671, NDFIP2, ECHDC3, SPTSSB, FLRT2, MAPK8, KRT10, G6PD, CNTN1, NUP153, ACBD3, EPHA4, OSGIN1, DUSP16, INTS6, SREBF2, ACOT7, GAS6, GRAMD1C, ACSS2, ABL2, NWD2, MRPL14, EFEMP1, SNIP1, CTSH, PFKFB2, LYSET, OCIAD2, MBP, ZNF841, CWC27, HECTD1, GOT2, ID3, FOS, TMTC3, NENF, ZNF57, NDUFV2, TSTD1, TNFAIP8, TKT, FRMD4B, IL20, CENPU, CYBRD1, BRWD1, ELMOD1, ADK, PPP2CB, ATP2B1, SCAP, PPA1, PLGRKT, JMJD1C, FCHO2, PNN, PCF11, GRN, HINT3, NEDD4, USP9X, SERPINA3, GSDMC, UBA1, EXPH5, ALDH1A3, NOP10, ITFG1, IRX4, ETS1, KDM2A, ACTR6, FURIN, NPEPPS, TRUB1, CST6, SPINK7, STOM, LARP1B, CNST, WFDC5, QPCT, H2BC17, PRORP, SHOC2, NUP93, AMIGO2, DSG1, SPECC1, SULT1E1, ITGAV, FIS1, MMP14, KDM7A, SGMS2, HOMER2, KPRP, LIPM, NFE2L2, SELENOK, LSM2, TNS4, BACE2, FBLIM1, KATNA1, ACTR1A, SERPINE2, DGCR6L, USP6NL, RBBP6, PKM, ANXA8L1, TET2, GADD45G, PLEK2, BPTF, EFNB2, PIK3C2B, RAB18, SLC61A1, CITED2, ATG16L2, PLCXD1, IL36G, STK38, REXO2, CRTAP, PRODH, MOAP1, TES, NUP37, SMS, NDUFC1, DHCR24, SNUPN, FAM25A, CTNNAL1, BOD1, AK2, ZNF800, PES1, PNRC1, HSPB3, TINCR, CCDC59, HDAC1, FHL1, KLK11, MKNK2, TXNDC17, NDUFA5, TENT5B, ADNP2, LIPN, MPZL2, GEMIN6, ETNK1, NIPSNAP2, ATP5MC1, CERS3, ZNF644, FASN, RHOB, UGCG, MAPKAPK2, EVC, DUSP23, DHX9, PELO, MORC3, ARG2, OSMR, NDUFA10, ZCCHC10, PCNA, GJB4, PTPRF, GPATCH2, HFE, SNCG, TRIM35, PLCD3, ARHGEF37, LCE1F, TRIP6, C9orf85, NDUFS1, HACL2, CALCOCO1, BTBD10, RBM3, LCE1C, SNX4, ELOC, ITPKC, PSG7, SEC11C, NSFL1C, UBR4, GLB1L2, GOLM2, WASL, PIEZO1, PSG4, ATP10D, AKAP8L, LDLR, MAOA, IPPK, ZWINT, CHMP1A, CCND2, RAB5A, NMRK1, HSP90AB1, DYNLRB1, UBE2Q2, NHERF1, INHBA, LRATD2, BLVRA, CITED4, RDH12, TJP1, SLK, CRABP2, COLGALT1, AASDHPPT, POLR3D, FNIP2, CWH43, FGFR3, GNS, STRN, PFKFB3, SLC7A1, NSG1, PSMD14, SCAMP2, MIDN, RPS3A, TSC22D3, ABHD17B, MACROD1, SMIM29, RNF128, ANAPC5, ASPH, PPP2R2A, ATP2A2, SH3YL1, MAP3K13, RYBP, FAM50A, ATP1B3, DCBLD2, ITSN2, UBE2D3, STAT1, IGFBP7, KLF10, MAD2L1, BASP1, ATXN1L, RPL22L1, PPP1CA, TARS1, TMEM33, TMEM11, MALT1, CAV1, PTPN11, ANKRD13C, HSPA4L, PIGA, FEM1B, LRRC49, BBOX1, CHORDC1, DEFB1, TTC1, RAP2B, LRATD1, ANXA1, KCNG1, DNAJB12, IFNGR1, GRB7, WDR70, B3GNT2, CDKN2AIP, MPP7, PALM2AKAP2, HES5, HDAC9, ITCH, LAPTM4B, RB1CC1, CENPW, ARL1, ELP3, PRP4K, CDK2AP1, CLIP1, FBXL19, PSME4, TSPAN6, COL16A1, CYP39A1, KAT2B, FZD8, SH3BGRL, ADAP2, DUSP6, LNPK, RSF1, EIF2AK4, SLC39A6, GTPBP1, TRIM23, NR1D1, ENTPD6, KLK9, RNF187, NINJ1, NRIP1, ALYREF, TRMU, SPTBN2, HRAS, USP34, RASD2, XDH, ZFAND6, SIAH2, GALNT5, MGLL, KPLCE, SELENOP, FOXD1, GAPVD1, ZDHHC5, PFKP, SMNDC1, TOPORS, GTF3C6, TTC8, CRYBG2, PICALM, GMPS, TNKS, RIPK2, HEXA, IP6K2, FAM131A, XPNPEP1, PPM1G, PPP6R3, SENP5, IPO5, FSCN1, FAABTP, PLBD1, SPAG16, S100A14, FSTL1, PSMA1, ZDHHC13, CDC42EP1, SESN2, KDM1A, IL37, EPS15, UBAC2, WAC, PGRMC2, SMARCA1, CSTA, RASGEF1B, MYCT1, TAGLN3, MATR3, FDFT1, SLC19A2, NLN, SAMD9, RRAD, ETFB, MTCH1, PI4K2A, HSPA9, CLDN17, PRMT2, ZSWIM6, SERTAD2, METTL2B, SPRING1, LGALSL, CCNB1, SGPL1, MROH1, GATAD2A, MEX3C, SMOX, MAP2K3, CYSRT1, GSX2, FADS2, CDC42SE2, MED13L, ZFAND5, FGF11, CARD18, SLC7A5, RNF152, TPD52L2, DCUN1D3, LAPTM4A, PCBP1, PYGB, WBP2, UFD1, SPNS2, ATP8B2, PDZD8, MAPK13, ERCC1, EREG, MAF, PYM1, RAP1GAP2, DPH7, TTLL12, MICAL2, CTBP1, ERMP1, PIK3C2A, MYZAP, MYCL, ID1, MYO1D, HAL, HECA, DUSP4, DENND2C, MED29, ELOVL4, ADSL, TAB2, UPK1B, ALDH7A1, CPA4, SNRK, MTMR3, LRRFIP2, MPRIP, MRPL3, LIG4, ZNF703, PYCARD, DSC3, MGMT, PNPLA1, BTG3, KLK8, SYF2, DNAJB9, TPRA1, RNF39, MAB21L4, KRT23, EPGN, IMPA2, ZCCHC8, DOHH, HSF1, AFDN, PLA2G4A, SCARB2, UBE2R2, PLEKHM1, GNB4, HINT1, ZFAND3, SOCS6, DIPK2A, TSLIG3C, ABCG1, GRHL3, SKIC3, IL6R, SPATS2L, SRSF3, GNAI1, DLGAP4, OSBPL2, NIPBL, NRAS, USP53, CLDN1, ZBTB11, RELCH, NIPSNAP1, MAFK, TPM1, ADAM9, ANKRD1, PPA2, PSMD10, HIP1R, DDB1, TMBIM4, CREBL2, ATP8B1, SERPINE1, TXN, TMEM131, BTBD7, AKAP13, PDIA4, SORD, SCCPDH, OAT, MT1X, NFE2L1, DGCR2, CEBPG, CORO1C, EIF2AK2, RUVBL1, ADGRL2, SYT8, CYP4B1, EIF4E, NCKAP1, HPGD, NAP1L1, GCH1, RHOT1, KYAT3, SRSF6, TNFAIP3, EXOSC7, TSC22D2, TUFT1, PI4K2B, EXOSC4, KLK5, ATP6V1E1, DIO2, TMPRSS13, CLMB, SPRR1A, CFAP97, SAE1, ATF3, PCSK9, GINS2, RAB8B, CFAP298, TAF2, RDH13, NR1D2, ANXA7, TSC22D1, BTF3L4, DTD1, TMEM38B, FLG, GSN, TJP2, AP1S3, SUDS3, LARP6, ABCF1, PROCR, PTMA, SLC2A1, CFAP20, FBXO42, CMPK1, IGBP1, CD151, PRPSAP2, SPRR4, NOSIP, ERGIC2, NRBF2, TXNL1, DNAJA1, LRIG3, LYPLA1, ETFRF1, WDR26, ALDOA, CDC42BPB, PLK3, CDH13, BMP2K, SCG5, MT2A, BNIP3L, BEX3, ARID5B, STK40, HTATIP2, OGDH, SUMO1, IER3, SLCO4A1, SDR16C5, MYO1B, LMTK2, MIMS1, PISD, SRP68, PPARD, FTH1, ADIPOR1, ZBTB7B, GSPT1, ISG15, BNIP2, YY1, CYB5A, TFE3, GID8, TOMM34, FAM220A, APPL1, CNBP, NOAZFP, ABHD17C, VGLL3, ITGB6, FANCE, NBN, ARRDC3, NFX1, CDK1, CD2AP, STK24, ZNF282, VPS36, TRIB1, MSRB2, SRSF1, PLD1, CLEC2B, H2AC4, S100A7, ARF3, ARF1, MACO1, KANK1, GBE1, BRMS1, SSR1, LYRM1, PHACTR4, STX5, UBAC1, UBR5, CLDN12, CXCL14, ACAD8, EPN3, SLC39A11, LYPD5, FAF2, OTUB1, MYO6, LAP3, PTDSS1, PIK3IP1, WEE1, MRPS23, TBC1D9, OLFM2, EHD1, STIM1, NIPAL4, NUDT14, CNN2, TIPARP, AVPI1, CWC22, RELL1, GPX3, SRD5A1, HIKESHI, SAP30BP, EPHB6, YY1AP1, MSANTD3, NDUFS5, CHD2, SFPQ, OSER1, INPP4B, DDX3X, WSB1, NGDN, ENO1, KDM6A, RASAL2, GLTP, LAMB1, PTBP1, UBALD2, SNX9, TAF4B, XKRX, CAST, HPCAL1, KRT15, DRAM2, PHLDA1, WDR45, EMP2, UQCRFS1, TIA1, ELF1, SUN2, SLC71A2, UBXN7, RRAS2, TRPV3, FRYL, AURKB, SPTLC3, SPR, HNRNPA3, STXBP6, UBE2G1, TIMM44, COX7C, PTK2, ERBIN, TRIP12, NDUFAF8, AVL9, RALBP1, BAZ1A, DRAP1, DHRS7, NRDC, ACTN4, CD44, RAPGEF2, SAT1, CDK17, LASP1, SH3GLB2, PTGFRN, KRT77, MPST, ARL4C, AKAP8, ARIH1, TRIP13, DSC1, EIF3F, CIDEB, ELL2, PGM1, KRT1, PLA2G2F, PAFAH1B1, BCL10, STARD13, SQLE, HMGN4, KLF13, RTN4, TRIM16, RALB, SIL1, ILRUN, SGK1, RTN3, CHUK, LIPK, HAUS4, CHP2, TGFA, CHIC2, PPP2R5A, GNPDA2, SLC3A2, EPG5, UBXN2A, ZKSCAN1, IER5, ZBTB21, EGR1, IVL, TEX2, COL4A2, COMMD10, ANXA4, CYB5B, S100P, PLEKHF2, GADD45B, BCAR3, GJA1, BAZ2B, ZNF431, DHRS1, IL20RB, YRDC, ZNF428, RAB8A, HYCC1, TMEM181, RP2, SOD1, TASOR, CALB2, PLOD1, SACK1C, USP1, NOCT, FOXO3, SBSN, TRUB2, PTHLH, CNOT6, XPO1, NAA15, IL18, RALGPS2, CHLSN, RACGAP1, SLC66A1, GRAMD2B, FDXR, ARL14EP, ANKRD10, CAVIN1, IFI27L2, SPINK6, LGALS3BP, NTPCR, AHR, AP2M1, UBE4A, RANBP9, IFT57, BAD, SPARC, AREG, SLAMF7, SPRR2G, PLA2G4F, ZNF622, UGT1A6, CENPH, TNFSF9, RHBDL2, LAMC1, SFRP1, VPS37B, CLEC2A, PTPRE, ZNF212, MRM3, SCAMP1, SETD3, GFOD1, PITRM1, FKBP5, PCMTD1, CNPY2, ARL6IP5, UTP11, HNRNPL, KLHL12, SETX, THBS2, CCDC85C, RAB11FIP5, PSMD8, MGAT2, YAP1, ANP32B, PPP5C, DEGS2, SCEL, FAHD1, TEAD1, P4HB, TUG1, TSEN34, SIK1, CNIH1, RBM7, NPR2, CCDC71L, CNOT2, DCTN1, ATP6V1H, IGFBP3, HEXB, LATS2, RAD21, STX7, COMMD2, SUGCT, GMPR2, FNBP4, MAP2K4, VPS35, RPL7, CDH3, BRAF, HSD17B10, EFCAB14, USP7, SLAIN2, VPS45, ETFA, HNRNPUL1, EHD4, TRAPPC3, PRRC2C, DEAF1, ELK3, RCN2, H2AC6, PUM3, SKA2, NT5C2, PUF60, TMCC1, NELFB, TRIM29, RAB11A, VSNL1, CCL27, DDX60, GADD45A, PTP4A2, TMEM40, HAPSTR1, ZNF292, YPEL5, PPM1F, FLII, SPC24, LYPLAL1, LDAF1, DIAPH3, RPS6KA3, CLTB, GLUL, BBLN, RPA2, RAB38, GALNT18, DAPL1, FRRS1, PLEKHM2, PSG2, GSTO1, FXYD3, PDCD5, ZFTRAF1, STT3A, YJU2B, NUDCD3, PGK1, GPR107, ABHD5, ECI2, PLEKHG3, POGK, PRRG4, RPN2, RAB32, DEPDC7, TBC1D12, GDF15, EIF1, IDS, RRM1, FBXO11, TRIO, CLCN3, MRC2, ABLIM1, TRIM25, ADRB2, AK3, SAMM50, IGF2BP2, DSG2, UBAP1, COPZ2, ATOX1, CMC2, YARS1, CMC1, IER5L, STK4, FAM135A, GJB5, SCAF8, ANXA9, LIPA, GPR15LG, C5orf15, GCLC, LCE1E, GPNMB, CLK1, ACADM, GEM, SLC44A1, GNL1, ARHGAP32, DUSP22, BDH1, ZYX, NR3C1, PROS1, OTUD7B, SPART, SULT2B1, SLC25A28, DNAJC13, CTSV, SERP1, FHL2, FOLR3, MMADHC, MID1IP1, BAP1, ZMAT5, AGRN, ZNF274, PYGL, PTP4A1, LIPG, SLC25A24, TPM4, BLMH, DNAJB1, CAMSAP2, TXN2, ARL5B, FLNA, ZNF91, ID4, FADS1, SGMS1, BLOC1S3, BCR, PNPLA4, ARL15, TM7SF3, FAT1, KDSR, SH3PXD2A, HADHB, ZNF770, PGLYRP3, UCHL3, TMEM254, C12orf75, CDIPT, UFM1, AKR1C3, KHSRP, C11orf68, BICD2, PCCB, CHMP2B, IMMT, MRPL1, LSM6, TGFB2, MAEA, HSPBAP1, DNAL4, FAH, KLF6, CHAC1, PHTF2, INO80C, TNFRSF21, UQCRC2, RNF13, DKK1, SKIL, UBE3A, WDR82, GABARAPL1, DHCR7, DNAJB2, C5orf46, EVPL, CAPZB, ZNF217, PLK2, SLC30A5, MBOAT2, SELENOW, RABGEF1, DNPH1, TFRC, JUNB, PPP3CA, MICA, CALML5, WIPI2, ZNF410, CADM4, CCNE1, AKR1B1, TOP1MT, SEL1L, ITPR3, PMVK, CAV2, IFIT3, EBPL, ANP32A, MPDU1, TLCD3A, SERINC3, TBC1D10A, PIM3, WDR48, CD82, DERL1, PLA2G4E, MED10, FAR1, GNPAT, ARRDC1, PELI1, OXCT1, NKPD1, EPHA2, GCNT4, SCOC, TMED2, SLC30A1, AGO2, HBEGF, PTGES, PRKCZ, CCN2, CA2, VPS4B, TMEM86A, LRRC1, SPAG9, ERRFI1, CYLD, PDE6D, MED18, F3, EAF1, SMPDL3A, DIP2B, NPC1, VCL, FNIP1, CEBPB, GATD3, ANKRD13A, EPHB3, DYRK1A, NUBP2, GOLIM4, SLC20A1, MCUB, RESF1, PPP2R1A, SPRR1B, POP1, AMPD3, TOP1, CPEB2, RCAN1, SDE2, SDC4, AKR1B10, COMMD1, WDR41, EIF5, PRDM1, CALML3, NEDD4L, TMEM107, DEK, ACSL4, NFKBIZ, SACK1A, SRP19, SMIM11, KMT5B, TRIT1, PCM1, SENP2, ADIRF, SHF, TRA2A, TMEM168, AKIRIN1, ITPK1, ERBB3, FHIP1A, EFNA1, RIGI, TWSG1, KIFC3, TM9SF2, UBE2H, METTL17, HACD1, SAFB, TENT5A, ATP6V0E1, NCR3LG1, DUSP1, DHX8, KRTAP19-1, LSM3, HOPX, SUMO2, IGF2R, AKIRIN2, ARMC6, MXRA7, MDFI, AIFM1, IRX2, TBC1D2, NAMPT, NRARP, CTTNBP2NL, HK1, B4GALNT3, COL18A1, COA1, PGM3, USP36, NFIL3, EGFR, KCMF1, PPIF, KRTDAP, SLC35D2, SLC31A2, GALNT2, MRPL13, HMGA1, CREG1, CCT3, QRICH1, TGFBI, ADGRG1, AQP3, ACAP3, MAPK6, ATOSA, NECTIN4, POLE4, DSC2, TXNRD1, MSMP, LYPD3, VRK1, LSM7, KRT78, MAST4, NACA, PHLDB2, CCDC186, STK38L, FOXC1, EGLN3, BCAP31, ILF3, ZNRF2, BPGM, SEC61G, LRRFIP1, MYO18A, CDYL, KITLG, FOXN2, ZNF395, BACH1, LMO7, INTS10, MRPS27, NDUFS7, SON, MCM5, AKR1C2, SEC23B, LFNG, CFDP1, PCYOX1, MBD1, CEMIP, CCZ1, GOLGB1, SLC44A2, FDPS, PSMG1, AFG2A, ZNF365, COTL1, STARD4, THBS1, SMG1, PPP1R10, TYRP1, MAPKBP1, VTI1B, TBCB, TMF1, TREX2, DSTN, DUSP7, LEMD3, PPL, GLRX, RNF145, MAP2K7, MAD2L1BP, RBM19, UBQLN1, EFHD2, ARL4D, RAB3GAP1, CRLF3, CYP4F22, HSDL2, ZNF791, BPIFC, STIP1, LY6D, GOLGA4, MANBA, MYO1E, PNLIPRP3, PPP4R3A, SF3B1, TNK2, SLC28A3, ADSS2, AEN, ZBTB38, NAGK, VMP1, CDC42SE1, SYTL2, COQ4, BRD1, TMEM123, ESD, CLSTN1, UBC, CLUH, ALOX12B, LRCH3, RIMKLB, ENDOD1, LGALS7B, AQP9, DERA, MTMR6, HUWE1, RSRC1, ARL8B, CYSTM1, NFKBIA, CKAP2, STK17A, SC5D, DUSP14, VIM, GOLGA5, EMC3, MPZL1, PIAS1, ACBD6, SPAG1, FAM110C, H2AC25, CCSER2, PRCP, TCF20, ARFGEF2, CYB5R1, IL1R2, TMEM14C, FLOT1, ETHE1, YPEL2, CCNK, TPP1, ARK2N, RAB27B, CTDSPL, LANCL1, REL, TUBB3, XRN2, H1-2, SRP9, ACP7, SH3GL1, CMTR1, DEPDC1B, PRSS8, HSD17B8, ATXN3, DMAC1, RWDD1, CYCS, RNF6, BCL6, GET3, VPS72, EML2, TNKS2, TCP11L2, JAG1, SPIRE1, CASP14, STARD7, DDI2, CCNY, FEM1A, GTF2A1, EHF, TSN, ERI3, VAPA, ADAM10, MDH1, IL1A, SH3BP5L, QKI, DUSP5, PHB1, BHLHE40, TMEM154, POLR2A, TANK, TMEM250, TNNT2, RNASE7, TIGD2, MAFB, API5, DDB2, FBXO28, HAS1, PAQR7, CDCP1, IP6K1, CERS6, RBM39, RAB14, PXN, CBX1, SEC14L2, PPP2R2D, PAWR, PSME3IP1, DDR1, LCE6A, PSAP, PIP5K1A, EPPK1, NUCB2, PPM1D, GARRE1, TOM1, PALLD, ADNP, TMOD3, HMOX2, MRPS33, CYTH1, RANBP6, SERPINB7, GAS2L3, TMEM64, GDI2, IRS2, ZNF281, HSPB1, ACO1, ZNF277, KIDINS220, RNF144B, RIOK3, RNF19A, SUMF1, RAB12, SLC25A33, SETD2, ATP2C2, RNF141, MRPL28, APOE, TNNI2, HK2, BNIP3, TACSTD2, RORA, IRX3, TRIM7, YWHAG, SP100, HIGD1A, CISD1, PLXDC2, STX8, MYH9, CDC123, IFFO2, TNFSF10, EXOC4, TGM3, DVL2, WBP1L, RNF185, TMPRSS11E, PIM1, PFKL, CRYAB, HIF1A, PTPN1, EID2, PDPN, IL33R, EFCAB11, PALMD, SLC39A3, ANGPTL4, IMP3, CAPN2, NEBL, PHC2, RAD51C, USP15, ABRACL, CRB3, HOOK1, CTSB, RNPEP, PEX14, RAB22A, RNF217, FEZ1, LBH, MACF1, CTNS, MPHOSPH6, CA12, UGP2, BLVRB, LTN1, MTMR1, UBQLN2, UBN1, STS, ERLIN2, SLC15A1, RMDN1, ULK1, ANKHD1, CASZ1, C1orf116, CBX4, BCL2L1, NMT2, PMAIP1, TMEM80, CWF19L2, CARD10, PXDC1, LINS1, SCP2, RCOR1, ST6GALNAC2, ATP6V0C, NANS, SPRR2D, EIF5B, ABCD3, HOMER1, ASS1, TCFL5, TOR1AIP1, TUT7, PEX39, CDC42EP5, BMP2, XPC, YBX3, GMNN, EIF3A, F2RL1, CSNK2A1, TMCC3, HSPB8, ENTPD7, RDH10, PAPSS1, WASHC3, KCTD11, CAPN1, FAM162A, BFAR, GULP1, UAP1, SLC5A1, SPTSSA, P2RY1, IGSF3, ALDH4A1, WDR75, PSMD12, MOSPD1, AGA, ITGB5, SGPP1, RUSC2, ACSL1, MED7, PAPOLA, GPD2, ZBTB17, HES2, NOTCH1, CARS1, AKR1C1, CDKN1A, ZNF524, TMX3, GTF3A, TTC22, CYTH2, PRKCH, LCN2, FAM89A, LITAF, SOX9, UBE2N, ARPC5L, CSNK1G2, PANX1, P3H2, ACTN1, HMGB2, ARHGDIB, OSBPL8, CTNNBIP1, B3GNT5, APPL2, NUCLEOLIN, AGPAT5, ATXN10, CCDC3, CDCA4, RAP1A, NIBAN2, RARS2, ARID4B, COMMD4, DIAPH1, EIF2S1, SLC49A4, RRBP1, BLTP3B, NUP58, URI1, OTUD1, DAAM1, ITPRID2, PDCD6IP, HSPH1, COG3, BCAM, HACD2, EPSTI1, RPLP1, WDR20, LSM14A, JUN, BAIAP2, BBC3, NOTCH2, ARPC2, DNM1L, TCEAL8, SLC2A4RG, TFAP2C, GAST, SCPEP1, SYPL1, DDIT4, SASH1, ERGIC1, KRT75, TEX10, SACK1B, USP3, NUDT12, EAPP, PLA2G4D, DHRS9, CIAO2A, ELP6, ADORA2B, MICU2, MFSD2A, GOLM1, ZNF672, CCDC90B, IL11, HEATR3, HPS6, POF1B, CHCHD6, ADGRF4, DNAJC15, RND3, HADHA, KCNK1, CXCL8, TIMM21, RANGAP1, RBM27, HBP1, DNAJC3, YIPF6, SUPT6H, GJB6, DEF6, CEBPA, IFI6, FOXQ1, HES1, ANAPC7, EXT1, GLS, BTG1, CARD19, PPP1R9B, TIAM1, IMPACT, LGR4, MYD88, BAG3, CUL3, MMUT, HIBADH, CSNK1E, BNC1, DLD, EIF4A3, SUCLG2, DAPP1, PHF13, SNX14, INKA1, ASAH1, RAF1, ARHGEF18, GSR, GPX4, EXOC6B, IFRD1, JMY, KRT19, RABGAP1, FGFBP1, ADTRP, H2BC12, CAPZA1, ZNF768, AGPS, SACK1F, MYO5B, COL17A1, TMA16, FICD, TMEM9, AP5B1, TIMP2, DUSP10, COMMD8, SERINC5, AFF1, CHMP4B, ADM, RAB10, LSMEM1, ALG5, C1D, HES4, SERPINB3, DUSP2, RBM47, DCTN4, NUP133, SESN3, NLRP10, DOK4, RAB7A, SMURF2, LCE3E, SLC35F5, WAPL, GNAS, AFF4, SRI, KIF1B, RBM6, PUM2, AIMP2, TULP4, WASF2, ATP6V1G1, SLC20A2, MXD1, ACKR3, SCD5, PABPC1, TBCC, COPS8, FEM1C, AZIN1, H4C13, ASH1L, IFI44, SLC6A14, CCK, DNAJA2, MCU, FAM174A, SEMA3F, SLC25A10, HAUS1, GNAI2, SERPINH1, ATP6V0D1, RNH1, ITM2B, CPEB4, SLC66A2, TGIF1, CSRP2, ITGB4, GRHL1, ANKRD17, GTF2B, SLC38A5, STAM, GPSM2, RRAGC, FBXW7, ARHGEF10L, PDP1, TMEM54, BUB1, CREBRF, SERPINB13, PRSS23, CAB39, RAET1L, ITGA3, RBBP7, ZNF460, PPP1R18, AKR1A1, TMEM45A, HSPA13, SOWAHC

Column: embr0016-0863-sd17.xlsx-ST16B-Unnamed_9
Caption: in other epithelial-related developmental processes. Complete data summarized in Supplementary Tables S11, S14, S15, **S16**
Genes (571): ADAM9, ETV4, JAGN1, TULP4, ARL4D, DNAJC5, CTSC, GMDS, METTL8, TGFB2, CHSY3, GSX2, LMNA, SLC22A2, BCL11B, PHLDB2, MBP, SERINC3, MAP3K20, HDAC9, TRIO, UBL3, BCL9L, STK3, FKBP8, FKBP15, GRAMD2B, MGLL, NUP58, UBE3C, RAB3IP, MYO18A, IL1RAP, PHLDA1, GZF1, ARL2BP, SEMA7A, PTPRZ1, SQOR, DUSP1, SPINK5, ARHGEF37, IL20RB, TUFT1, TP63, FBXW7, ITPRIP, PRR14, ELF3, ZBTB48, PSG2, BDH1, CEBPB, KCTD1, IRX2, TNIP1, KRABD4, POMT2, ARF6, RELCH, TEAD1, HDAC7, ZDHHC7, TMOD3, OXSR1, ZFP36L2, NDEL1, KRT23, NFE2L2, LCE5A, LGR5, ARHGAP1, BCL11A, MAPK6, KCTD4, CEP20, FAABTP, MYO16, ANXA3, PTGFRN, CDK17, SLC4A3, MICAL2, S100A10, TMCC3, PMEPA1, MED18, CHMP4B, PLS3, PHF20, CLIP4, IFFO2, ZCCHC8, OGDH, ZBTB16, NRBF2, REEP3, LSP1, EEIG1, CHCHD6, NUCB1, ERN1, PREP, HEXIM2, LGALSL, MEF2D, CHSY1, ADGRG1, GJC2, PRSS3, LAMC1, IQGAP1, NECTIN1, ANKFY1, UGCG, ITGB1, PSKH2, ADK, CMSS1, NID1, RHBDL2, ABLIM1, DDIT4, SUSD6, EEA1, CDYL, KLF3, DCBLD2, ZBTB38, PLXNB2, LRP11, PLEKHG6, DDX47, ZNF710, RIC1, LRIG3, CRIM1, RNF43, EPN2, KLF12, HEATR5A, TM4SF1, TRIM33, SLMAP, ATG5, ESYT2, TSC22D2, EPHB3, DYRK1A, SLC45A1, MOB3B, PCDHGA8, DKK3, CYP27C1, ZBTB7B, ATOX1, THRA, TAF1B, AKNAD1, KLF7, SPIDR, TSLP, NHERF1, NMT1, PTPRF, GNG12, ARL2, TPBG, PITRM1, C1orf105, SLC39A1, CORO1C, SACK1B, CSNK1E, NFX1, GM2A, HMGA1, KRT1, KDM2B, INPP4B, VAMP2, PDGFC, ASPG, SERPINB2, CFLAR, POU5F1B, CDA, ADGRA3, LPP, DEGS1, TBC1D22A, KLF5, VDAC2, CLPTM1L, FNDC3B, PWWP2B, MAML2, RFX7, CNOT12, NEUROD1, FGD2, TRIM16, AFAP1L1, QPCT, SMG5, PPP2R2B, MUL1, CBX1, AP4S1, MACF1, CLTB, EGF, ADAT2, WEE1, TRNP1, MMUT, PSMG1, TRAK1, TXN2, TANC1, RHOJ, SPTLC3, ATP10D, UBR4, EXD3, CAMK2D, ULK4, ATP12A, PTPN3, IGFL3, ARK2N, STK40, TRIB1, PIK3C2A, PPP2CA, ZC3H4, FGD6, TINF2, ZBTB7A, B4GALNT3, THADA, CAST, PPARD, ENKUR, SLAIN2, LYPD6B, ECI2, MTMR3, LGR4, PELI1, OSBPL3, MFSD2A, SUGCT, AGTR2, GRHL3, HMGA2, SREBF1, GPSM2, ASB7, MACROD2, AHDC1, CDH2, CADPS, SERP2, SMAD3, AMMECR1, USP2, BORCS5, RHOD, GATA3, BAG1, C2orf42, GARRE1, YARS1, RUSC2, CTTNBP2NL, SEC22B, RHOH, CYB5D2, CSNK1A1, MYO1B, PSD4, CDC27, ATF7IP, SBNO2, EHD1, GNAI2, POP1, ZNF83, C11orf91, POLR3GL, RAB9A, FBXO31, MAP3K14, WSB1, IL18, LURAP1L, GPRC5A, RASAL2, DAGLB, PAWR, EFNA5, XPC, IER5, PGRMC2, SMURF1, GLIS2, TMCC1, NOL10, AOPEP, DLX2, SPTB, TOM1L2, ATXN1, TFCP2L1, JUNB, DAAM1, FEM1A, TRIB3, FSTL4, CXCL2, CRYBG2, EFNA3, UBE2V1, TANGO6, ARID5B, UTP25, SLC66A2, CACNB4, COG3, AMN1, IPPK, PRSS36, PSG11, TINCR, ETS2, SOX6, AZIN1, ADAMTSL4, SIAH2, NFIX, IP6K2, NIT1, ITPK1, FURIN, GPR156, BICRAL, EMP1, GSN, PRKAB2, SLC7A1, PPM1F, ACTBL2, EPSTI1, SRGAP2B, KDM6B, MAPKAPK3, SOWAHC, PCED1B, EPAS1, CYTH1, RAI1, MYPN, ATP6V1G3, CEP85, TJP1, GAPDH, MRPL45, KPNA7, GTF2F2, GCNT4, STK4, WWC1, NPC1, RTKN2, GALNT15, MRTFA, CASZ1, LAMA2, SCARB2, TUBA1C, RND3, SH3GL1, HORMAD2, NUMA1, MAST4, KLF4, WDFY2, KIF13A, ZRANB1, INO80C, FLRT2, SLC44A1, EDEM1, BMAL2, DKK1, BNIP3L, ZNF385A, KLF16, PTPN14, SGK1, SERTAD1, PLB1, CAPN2, SPIRE1, PARN, CHD2, SLC35F6, OVOL1, DIP2B, ARHGEF28, MYO1D, PIM1, TCP11L1, INPP5B, FAM135A, HDGF, DSG3, FAM161A, ZMYND8, LY86, CERS6, NFIC, FEM1C, GTF2IRD1, GSTO1, ZBTB17, MYO1E, SRCAP, ADTRP, RAP2B, PARD3, PARD6B, ZMIZ1, LAD1, FANK1, BCAS1, RASGEF1B, SSTR3, STX10, KDM2A, PLEKHM1, MALT1, ZNF503, KRT39, ATL2, C4BPA, RHOV, LGALS3, EGFR, PPTC7, RUFY3, RASSF10, ENDOD1, CD180, ZNF217, TRUB2, MN1, SKIDA1, HAPSTR1, ADGRL2, VPS37B, MED29, FKBP5, IER3, SNN, AMBRA1, TCP11L2, PLEKHA1, CITED2, ACVR1, ZFP36L1, EXOSC7, BCAR3, TJP2, GTF2H5, VMP1, PPP1R14C, P3H2, NFIB, KCTD15, TPCN1, ZNF212, ELOVL6, OPTC, UPP1, KRT14, C6orf132, STPG1, CUBN, EPG5, VEGFC, F3, MYL12A, THRAP3, AMOTL1, PCBP1, FGFBP1, DGKA, MYO5B, MAP4K4, TMEM45A, METRNL, NWD2, NRG1, IRAK2, HNRNPA3, GRHL1, ACBD3, ERRFI1, MYH9, HNRNPL, TBCD, LMO7, SH3RF1, FGF2, ABLIM3, FJX1, CREBL2, SEC14L2, UBE2D3, TRIM31, ENC1, SPINK4, POF1B, RREB1, CTSB, MAF, SRP68, GAB1, EVL, KCTD7, DNMBP, SEMA4F, EXT1, TRERF1, ACTL7B, STAM, RUNX1, NUP88, SERPINB7, TFAP2A, EPS15, PIK3C2B, PRDM1, KRT81, SH3RF2, PDLIM5, MED15, CREB1, MPZL3, SIRPB2, MTSS2, ARL8B, ZFP91, KLHDC7B, SLC38A2, TMEM184B, IRF2BP2, NIBAN2, BTBD16, TMEM86A, TMEM154, LAMC2, BCL6, KLF6, CPXM2, SRGAP1, SOCS6, PLCB3, FRYL

Column: embr0016-0863-sd14.xlsx-ST13A-Supplementary_Table_13A_Genelist_of_genes_with_a_known_role_in_epidermal_diseases_and_information_from_RNAPII_ChIP-seq_and_RNA-seq; embr0016-0863-sd14.xlsx-ST13B-Supplementary_Table_13B_Genelist_of_genes_with_a_known_role_in_epidermal_diseases_and_information_on_their_closest_p63BS
Caption: diseases, such as CDH3, DSG1, KRT5, KRT10, and FLG (Supplementary Fig S5C; Supplementary Table **S13A**)
Genes (62): LAMC2, MAP2K2, CDSN, GJB4, FLG, DSG1, NIPAL4, MAP2K1, STS, LAMB3, TGM5, SPINK5, GJB6, IKBKG, COL11A1, CTSC, CYP4F22, ALOX12B, CSTA, ABHD5, KRT10, TGM1, NECTIN1, BRAF, GJB3, KRT16, ITGB4, IFT122, KRAS, CTNNB1, JUP, PLEC, PTPN11, KRT14, ALOXE3, HRAS, GJB2, COL2A1, EDAR, TGFBR1, CLDN1, KRT85, DSP, KRT9, KRT17, KRT6A, TP63, LAMA3, CDH3, PTEN, KRT5, ABCA12, SLC27A4, EDA, KRT2, KRT1, AP1S1, SLURP1, POMP, ATP2A2, ITGA6, COL17A1

Column: embr0016-0863-sd14.xlsx-ST13C-Supplementary_Table_13C_Genelist_of_genes_with_identified_by_p63_knock-down_or_knockout_in_previously_described_studies; embr0016-0863-sd14.xlsx-ST13D-Supplementary_Table_13D_Gene_list_of_genes_identified_by_p63_knock-down_or_knockout_in_previously_described_studies_with_p63BS_information
Caption: diseases, such as CDH3, DSG1, KRT5, KRT10, and FLG (Supplementary Fig S5C; Supplementary Table **S13A**)
Genes (119): ELOVL4, CA12, SOX9, MAOA, ELK3, MGLL, MXD1, KLK11, PPP3CA, PFKL, ARHGDIB, KLF6, FOSL2, FLG, PLA2G4B, BBOX1, UGCG, RGS2, SOX4, PHLDA1, DUSP7, AKR1B10, CLDN1, GGH, CLDN17, SLPI, VSNL1, PTGES, TMEM40, CEBPD, BNIP3, PEX3, KLK10, SLC20A1, SCNN1B, S100A8, RGS20, FKBP5, LY6G6C, PALMD, TNNT2, GPX3, AHR, STOM, NUCB2, EPPK1, KRT10, HSD17B4, PLA2G4A, ARG2, RRAD, UPP1, DUSP1, ZFP36, AP1G1, GLUL, CLIC3, JAG1, ALOX12B, SCEL, PPARD, GADD45A, RORA, DSC1, CD44, KRT15, GSTA4, TGM1, DUSP4, CALML5, ENTPD6, DSG1, ADRB2, MAFB, TIMM17A, EGR1, RNF141, BICD2, KLF4, STX3, RAB38, IL1A, SQLE, IL1RN, KRT23, FOS, CDSN, SULT2B1, CTBP1, FOSL1, POF1B, PFN2, GLS, AREG, SDCBP2, TUBB, ALDH2, CAVIN3, S100A9, DEFB1, FGFR3, HMOX1, PTHLH, RHCG, ITGB6, CAST, PPIF, PRSS22, ZFAND6, SMPDL3A, SPINK5, KRT1, PROCR, CCN1, MAFF, PRDM1, CES2, EREG, CEBPA

Column: embr0016-0863-sd16.xlsx-ST15B-Unnamed_9
Caption: number of 1,293 (Fig5E) and are hereafter considered as active epidermal cl-p63BS (Supplementary Table **S15A**)
Genes (486): MYO16, SH3BP4, RIN2, PLEKHA7, TMBIM1, DAAM1, LGALS7B, CIC, PTPN14, CALML3, CITED4, PUM2, TAF1B, COL27A1, SREBF2, KIF3C, PGRMC2, SOX9, IL6R, KRT17, DUSP5, IGF2BP2, USP31, GFOD1, GRHL3, BABAM2, SHF, ACTL7B, PNPLA3, APP, LRRC74A, LYST, BARX2, ERCC1, PDGFC, ANKRD40CL, JCAD, FAT2, CCN6, SERTAD2, TRIM55, DDX59, AMOTL2, LPAR3, PEDS1-UBE2V1, EED, XDH, OSBP2, LDLR, EREG, SIN3B, SNX33, PTGFRN, KIRREL1, NFIA, MACF1, MBNL2, SLC38A2, PTPRF, SSH1, LGI4, GLTP, KLRC4-KLRK1, ANXA2, TNK2, ELK3, ACKR3, ZDHHC18, MED4, ETS2, KDSR, PFKP, DOCK9, BICD2, ST6GALNAC2, NRP1, SYT8, IMPA2, LHFPL7, LIMK2, ENTPD6, IL4R, RBBP8, WNT7A, PALLD, PPL, PAK6, EGFL7, LUZP1, CYP26B1, DSG1, KANK1, TP63, PHLDB2, CLXN, CLEC16A, PHLDB1, PMAIP1, ITGB6, HSF2BP, EVC, FHIP2B, CDCA4, MAPKBP1, PERP, BAG3, RANBP3L, ETAA1, MAST4, GATA3, FOXN1, S100A11, ZNF462, PRKCH, RGS12, VAV3, EFNA1, EIF3L, CROCC, SEMA3F, RNF217, STOM, RXRA, OSBPL3, BTG3, KRT78, STON2, MET, SLC22A23, EXT1, ZDHHC3, SPARC, COA1, TFAP2A, UBE2G1, ITGB8, ASAP2, B4GALNT2, PLA2G4E, SH3TC2, AIG1, TADA2A, CLASP1, ETF1, WDFY2, PRRC2B, FBXW2, NEDD4, LNX1, PTPN1, LAX1, CELSR1, FOXP1, RNF141, DAPL1, RNF185, ITGA2, ERRFI1, FKBP9, CLDN1, RGS20, CDK6, NUAK1, KAT2B, ETV3, MINK1, STK24, MAF, NCOR2, NECTIN1, SH3GL3, STAT4, DSC1, ABI1, SDC4, NECTIN4, EHD2, SRPK2, DIP2B, SLCO3A1, WBP1L, SLC25A5, SERPINE1, SH3PXD2A, MTHFD1L, FGGY, CRYL1, CMIP, TMEM217, SHB, AHDC1, LRRC8A, GNAI1, P2RY2, BAIAP2, EGFR, CAB39, ACTN4, MAPK6, IL22RA1, FGD2, TRERF1, PSG2, ENSA, PNRC1, HMOX2, PKM, DSP, ZFP36L1, MAP7D1, CCDC12, DEDD2, RUNX1, CMTM7, MTAP, MYO5A, PLEKHG3, GALNT5, DSE, MAML2, PPP4R1, PTPRN, MTUS1, EPHA4, YTHDC1, RALGDS, CDCP1, PISD, DLG5, AMOTL1, NDFIP2, DDR1, PPP1R14C, ANKRD11, BRD4, CISH, HADHB, CHD9, NINJ2, TOP1, SMIM13, KLHL31, IRF2BPL, RAD51B, ARHGAP23, PLS3, GOLGA4, TRIM29, HK1, VANGL2, SEMA6D, NSFL1C, CERS6, ZDHHC1, MYOF, VSNL1, CRIM1, FST, CDHR3, MFSD2A, SIPA1L3, TNFAIP8, ANXA8L1, PTK7, KIF5B, RFC3, SLC22A3, TLL1, KIF13A, MRPL14, PUS10, ERG, AZIN1, S100A6, LAMP1, NAV2, MAGEF1, TBC1D10A, LTBP2, CCDC51, C10orf67, FOLR3, RAC1, EPHA2, PPP1R12B, BCL2L10, MTMR3, EPHB2, UQCC1, NEMP2, IL20RB, CD44, PSG1, IL37, FGFR3, SEMA4B, MAGIX, TENM2, SACK1F, TLCD3A, WNK1, POU5F1B, SAP30BP, FEM1B, NRP2, RAB18, TACSTD2, FGFR2, PPFIBP1, S1PR5, C1orf116, GNAO1, DUSP7, NSF, FAM25C, IL12RB2, BCAS4, SLC49A4, POU2F3, HSPB1, SPOPL, JAG1, NDRG1, SDK2, SH3PXD2B, SPINT2, TNRC18, EDN1, GTF2IRD1, AHNAK, BNC1, RGS2, TNFSF10, CWH43, RNF144B, C9orf85, EHF, NDST1, UBR4, POU3F1, IRF6, ZNF395, CCR7, DGUOK, CD9, BCAR3, SIGLEC15, HPS4, IGSF9, PXN, FBXW7, BCL2L1, APCDD1, ANXA8, RAPGEF1, DNAJB12, ITGA6, RND3, TMEM40, LRRC28, LRIG3, PARD3, PHLDA3, CA12, TANGO6, SLC10A6, MARCKS, DST, ARID5B, PTK2, EZR, TRIO, FAT1, LIMA1, NHSL3, OLA1, RPS21, DPP9, PSG5, PNMA8A, BTBD16, PPP1R15B, HERC3, PDZD2, SMG6, NIPAL4, ID3, EFNB2, GRAPL, ATL2, SPP2, PAX8, MRTFA, CLDN16, FBLN1, SP3, PSG6, ATP2B4, ARHGEF12, ZBTB43, RANGAP1, ADTRP, ARHGEF28, LRRC1, IGF1R, COL17A1, RFX2, PKP1, GADD45A, C1orf21, SPRR4, HMCN1, PEX10, NEFL, LRRC49, KPRP, GRHL2, KLF7, FOS, TMEM45B, BHLHE40, CSTA, MICAL2, FOSL2, ACTN1, GSK3B, AK2, EXPH5, UBE4B, JUP, CSNK1A1, SDC1, TEAD3, CDH1, USP40, LRP5, CORO1C, ABLIM1, DLX2, KLF6, ZFP36L2, GAREM1, FAM76B, CIROZ, ARID1B, TSPAN14, MCC, DYNLRB2, KLRK1, RNH1, SLC20A2, NUAK2, APBB2, FRMD4A, CDH3, SPECC1, MIDN, CELSR2, CTNNBIP1, MOB3B, RBFOX2, PLK2, KLF12, SERPINB5, NOTCH2, SLC47A2, IGF2R, PI4K2A, KRR1, GRAP, YAP1, PDLIM1, RARG, OTUD7A, AHNAK2, ST3GAL3, SLC38A4, VAV2, SLC5A10, F2RL1, SIRPB2, OSBPL10, SPIDR, SUN1, IL1A, MYH9
